Source: Rummagene, which extracts columns of genes from supplementary tables. Genes are given as human symbols even where the study used another organism, and not in the table's order.

Genes (2387): AAAS, AAGAB, ABCA2, ABCA5, ABCA6, ABCB6, ABCB8, ABCC1, ABCC3, ABCD3, ABI3BP, ABLIM2, ABR, ACAA1, ACACA, ACAD10, ACAD11, ACADM, ACADVL, ACCS, ACD, ACIN1, ACKR1, ACLY, ACOT7, ACOT8, ACOX2, ACSF2, ACSF3, ACSS3, ACVR2A, ACYP1, ADA, ADAM10, ADAM12, ADAM15, ADAM19, ADAMTS1, ADAMTS12, ADAMTS13, ADAMTS2, ADAMTS6, ADAMTSL1, ADAMTSL4, ADAR, ADARB1, ADAT2, ADD3, ADGRD1, ADGRL2, ADH6, ADHFE1, ADIRF, ADM, ADPRM, AEBP1, AFAP1, AFG2B, AGAP1, AGO1, AGO4, AGPAT3, AGPAT4, AGPAT5, AGTPBP1, AHDC1, AJUBA, AK5, AKAP1, AKAP12, AKAP13, AKAP8, AKAP8L, AKR1E2, AKT1, AKT1S1, AKT3, ALAS1, ALCAM, ALDH16A1, ALDH1A3, ALDH1L2, ALDH4A1, ALG2, ALG8, ALKBH1, ALKBH7, ALPK2, ALS2, ALYREF, AMFR, AMOTL1, AMPD2, ANAPC5, ANGEL1, ANGPT1, ANGPTL1, ANGPTL2, ANK2, ANKRA2, ANKRD10, ANKRD13A, ANKRD13B, ANKRD13D, ANKRD29, ANKRD37, ANKRD9, ANKS6, ANP32E, ANXA4, ANXA6, AOPEP, AOX1, AP1AR, AP1B1, AP3D1, AP3M1, APBA3, APMAP, APOM, APP, AQR, ARF3, ARFRP1, ARGLU1, ARHGAP12, ARHGAP24, ARHGAP35, ARHGDIB, ARHGEF1, ARHGEF10, ARHGEF10L, ARHGEF11, ARHGEF2, ARHGEF28, ARHGEF40, ARID2, ARID4A, ARID5A, ARIH1, ARL1, ARL15, ARL6IP6, ARMC6, ARMC7, ARMC8, ARMC9, ARMCX3, ARMCX4, ARNT, ARNT2, ARRDC2, ARRDC3, ARSA, ARSJ, ASAP2, ASAP3, ASB1, ASB13, ASCC2, ASCC3, ASH1L, ASNSD1, ASPH, ASPM, ASTE1, ASXL2, ATE1, ATF1, ATF3, ATF7, ATF7IP, ATG7, ATG9A, ATIC, ATOH8, ATOSB, ATP10D, ATP11A, ATP11B, ATP11C, ATP13A1, ATP13A3, ATP2A2, ATP2B1, ATP2B4, ATP2C1, ATP5F1E, ATP6V0B, ATP6V0E2, ATP6V1C1, ATP8B4, ATPSCKMT, ATRN, ATXN10, ATXN7, ATXN7L2, AUP1, AURKAIP1, AURKB, B3GNT8, B4GALT2, BACE1, BACE2, BAG6, BAIAP2, BAIAP2L1, BAZ1A, BBC3, BBS2, BBS4, BBS7, BBS9, BCAR3, BCAT1, BCHE, BCKDHA, BCKDK, BCL2L1, BCL6, BCL9L, BCOR, BEX4, BICD1, BICRAL, BID, BIN1, BIRC2, BLTP2, BLTP3B, BMAL1, BMERB1, BMF, BMP1, BNC2, BNIP2, BOC, BORCS5, BORCS8-MEF2B, BRAP, BRCA2, BRD1, BRD10, BRD4, BRD8, BSCL2, BTBD9, BUB1, BUB3, BUD23, C11orf24, C11orf68, C12orf57, C12orf75, C14orf132, C19orf33, C1S, C1orf122, C1orf159, C1orf198, C1orf52, C20orf96, C2CD2, C2orf76, C5orf22, C5orf63, C7orf25, C8orf76, C8orf82, CA12, CAAP1, CAB39L, CABIN1, CACNA1A, CACNA2D1, CACNB1, CACNB3, CAD, CADM3, CALCOCO1, CALD1, CALML4, CAMK2D, CAMTA1, CAMTA2, CANT1, CAPN3, CAPN5, CAPN7, CAPZB, CARS2, CASC3, CASK, CAST, CAV1, CAVIN3, CBFB, CBLB, CBLL1, CBLN3, CBX6, CBX8, CCDC102B, CCDC107, CCDC112, CCDC149, CCDC174, CCDC34, CCDC47, CCDC50, CCDC51, CCDC77, CCDC80, CCDC88A, CCDC9, CCL20, CCN4, CCN5, CCND1, CCND3, CCNE2, CCNG2, CCNK, CCNT1, CCR10, CCS, CD163, CD2BP2, CD36, CD40, CD44, CD47, CDADC1, CDC25B, CDC34, CDC42EP3, CDC42EP5, CDC42SE1, CDCA2, CDCA3, CDCA7, CDCA8, CDH11, CDH13, CDH24, CDH4, CDIP1, CDK12, CDK13, CDK15, CDK16, CDK17, CDK2, CDK20, CDK3, CDK5RAP2, CDK9, CDKN1A, CDKN2A, CDKN2C, CDKN3, CDS2, CEBPG, CELF1, CELF2, CEMIP, CEMIP2, CENPA, CENPE, CENPF, CENPN, CENPO, CENPT, CENPV, CEP15, CEP170B, CEP192, CEP290, CEP70, CEP89, CFAP410, CFAP69, CGGBP1, CHAMP1, CHCHD7, CHD1L, CHD3, CHD6, CHD9, CHI3L1, CHI3L2, CHKA, CHMP1A, CHN1, CHST10, CHTOP, CIC, CIP2A, CIRBP, CISD3, CIT, CIZ1, CKAP2, CKB, CKLF, CLASP1, CLDN12, CLDN7, CLDND1, CLEC16A, CLEC2B, CLIC3, CLINT1, CLIP4, CLK1, CLK4, CLOCK, CLPB, CLSTN1, CLSTN3, CLTC, CLTCL1, CMC1, CMIP, CMTM3, CMTM4, CMTM7, CNIH1, CNIH3, CNN1, CNOT1, CNOT12, CNOT6, CNOT8, CNR1, CNRIP1, CNTN3, CNTROB, COA6, COASY, COG4, COL11A1, COL12A1, COL13A1, COL18A1, COL1A2, COL6A1, COL6A3, COL7A1, COMTD1, COPZ1, CORO7, COX7A1, COXFA4L2, CPB1, CPD, CPEB2, CPLANE1, CPLANE2, CPNE2, CPNE3, CPNE7, CPS1, CRACR2A, CRADD, CRAT, CRBN, CREBRF, CREBZF, CRLF1, CRLS1, CRNKL1, CRTC1, CRYAB, CRYZ, CSF3, CSK, CST3, CSTF1, CSTF3, CTDP1, CTDSPL2, CTIF, CTNNAL1, CTNNBIP1, CTTNBP2NL, CUEDC1, CUL3, CUL5, CUL9, CUTA, CUTC, CWF19L2, CXCL12, CXCL3, CXCL8, CYB561D2, CYB5R2, CYFIP2, CYGB, CYLD, CYP27B1, CYP2R1, CYREN, CYSTM1, CYTH1, CZIB, DAAM1, DAAM2, DAB2, DAB2IP, DARS1, DBNDD2, DCAF5, DCBLD2, DCLK1, DCLK2, DCN, DCP2, DCPH1, DCTD, DCTN1, DCTPP1, DCXR, DDAH1, DDB2, DDIT3, DDX17, DDX24, DDX31, DDX39A, DDX41, DDX42, DDX5, DDX60, DEAF1, DECR1, DEDD, DEDD2, DEK, DENND1A, DENND2B, DENND4C, DGAT1, DGCR8, DGKI, DGLUCY, DHPS, DHX16, DHX29, DHX32, DHX33, DHX34, DHX35, DHX57, DHX58, DHX8, DIAPH1, DIAPH2, DIAPH3, DIMT1, DIPK2A, DIXDC1, DKK2, DLAT, DLC1, DLG1, DLGAP4, DLGAP5, DMAC2, DMD, DMKN, DMPK, DMXL1, DMXL2, DNAAF5, DNAJA2, DNAJB2, DNAJB4, DNAJB5, DNAJC13, DNAJC4, DNASE1L1, DNMBP, DNPEP, DOCK1, DOCK6, DOCK7, DOK4, DPF3, DPH2, DPM2, DPP4, DPP7, DPP8, DPYSL3, DRAM2, DRAP1, DSP, DTL, DTNA, DTX3, DUS2, DUS3L, DUSP10, DUSP14, DUSP23, DUT, DYNC1H1, DYNC1LI2, DYRK2, EARS2, ECI2, ECM2, EDA2R, EDC3, EDEM3, EDNRB, EDRF1, EED, EFCAB7, EFR3A, EGFL6, EGLN2, EHBP1, EIF2A, EIF2AK3, EIF2B5, EIF2D, EIF3K, EIF4E3, EIF4G1, EIF4G2, EIF6, ELAC2, ELANE, ELN, ELOA, ELP2, ELP5, EMC8, EMILIN1, EML2, EML3, EML4, EMP3, EMX2, ENGASE, ENPP2, EPAS1, EPB41L3, EPB41L5, EPC1, EPHB4, EPHB6, EPHX2, EPOR, EPS15, EPS15L1, EPS8, ERAP1, ERBIN, ERCC2, ERI1, ERI2, ERICH1, ERMARD, ERN1, ESM1, ESPNL, ESYT1, ETNK1, ETS1, ETV5, EVA1A, EXD2, EXOC4, EXOC7, EXOSC9, EXT2, FAAP100, FAIM2, FAM110B, FAM120B, FAM120C, FAM13A, FAM168A, FAM174C, FAM180A, FAM193B, FAM20A, FAM20C, FAM219A, FAM222B, FAM50B, FAM76B, FAN1, FANCA, FANCL, FAP, FARP2, FASTK, FASTKD3, FASTKD4, FAT1, FAT4, FBLN2, FBLN7, FBXL19, FBXL5, FBXL6, FBXO28, FBXO3, FBXO31, FBXO32, FBXO38, FBXO42, FBXO5, FBXO7, FBXO8, FBXW7, FCHO2, FCRLB, FECH, FEM1B, FEZ1, FEZ2, FGF1, FGF2, FGFR1, FHIP1B, FHL3, FHOD3, FIGNL1, FIP1L1, FIS1, FJX1, FKBP10, FLII, FLNA, FLNB, FLOT1, FLRT2, FMC1-LUC7L2, FMNL3, FMO1, FMR1, FNDC3A, FNDC4, FNIP2, FOS, FOSB, FOSL2, FOXD1, FOXK2, FOXM1, FPGS, FRAS1, FRMD6, FRS3, FRY, FSAF1, FSTL1, FTSJ1, FUOM, FXYD1, FYN, FZD6, FZR1, GABPB1, GALC, GALE, GALNS, GALNT1, GALNT11, GALNT12, GANC, GART, GAS2L1, GASK1B, GATA2, GCDH, GCFC2, GCHFR, GCLC, GCNT1, GDE1, GDF11, GEM, GET1, GFER, GFM2, GFRA1, GIGYF2, GLA, GLB1, GLDN, GLG1, GLI3, GLS, GLT8D2, GMDS, GMPPA, GMPR2, GNAI1, GNB1, GNB2, GNB3, GNG2, GNL1, GNPDA2, GOLIM4, GOLM1, GOLT1B, GOPC, GORAB, GPAA1, GPATCH2, GPATCH2L, GPATCH8, GPBP1, GPC3, GPC4, GPR108, GPSM1, GRAMD1A, GRAMD2B, GRB10, GREM1, GRIA1, GRIA3, GSE1, GSK3B, GSN, GSPT1, GSTT1, GSTZ1, GTF3A, GTF3C2, GUCY1A2, GUK1, GULP1, GYS1, GZF1, H2AC6, H2AX, HACE1, HACL1, HACL2, HAND2, HAPLN3, HAUS7, HCCS, HCFC1R1, HCFC2, HDAC4, HDAC6, HDAC7, HDAC9, HDDC2, HDGFL3, HDHD2, HDLBP, HEATR1, HEATR6, HECTD3, HELQ, HELZ, HEMK1, HERC1, HERC6, HES4, HEXIM2, HGF, HHIP, HIBADH, HIC1, HIPK3, HIRIP3, HIVEP3, HLA-DOB, HLA-DPA1, HMCN1, HMG20A, HMG20B, HMGA2, HMGCR, HMGXB4, HMMR, HNRNPA2B1, HNRNPH3, HNRNPLL, HOXA11, HOXA3, HOXA9, HOXB2, HOXB3, HOXB6, HOXC10, HOXC11, HOXD8, HRAS, HS1BP3, HS2ST1, HSBP1, HSBP1L1, HSD17B11, HSDL2, HSPA13, HSPA14, HSPBP1, HTATIP2, HUWE1, HYCC1, HYI, IBTK, ICAM2, IDE, IFI16, IFI27L2, IFI44L, IFITM1, IFNGR1, IFT140, IFT25, IFT27, IGF1R, IGF2, IGFBP3, IGHMBP2, IL11RA, IL13RA2, IL16, IL17D, IL18BP, IL18R1, IL1R1, IL6, IMMP2L, IMPDH2, INF2, ING3, INHBA, INPP4A, INPP4B, INPP5A, INPP5F, INPP5K, INSR, INTS10, INTS11, INTS13, INTS14, INTS2, INTS3, INTS6L, INTS8, INVS, IP6K2, IPO11, IQCE, IQCJ-SCHIP1, IRF2BP2, IRX2, ISLR, ITCH, ITGA1, ITGA5, ITGA7, ITGAV, ITGB2, ITGB5, ITM2B, ITPR1, ITPRID2, IVNS1ABP, JAK2, JAZF1, JMJD1C, JMJD4, JMJD8, JPT1, JUP, KANSL1L, KAT2A, KAT5, KAT6B, KAT8, KATNIP, KBTBD2, KCNAB2, KCNIP3, KCNK2, KCNMA1, KCTD10, KCTD13, KCTD17, KDM2A, KDM4C, KDM5A, KDM6A, KDM6B, KHNYN, KIAA0586, KIAA1549L, KIF13A, KIF22, KIF23, KIF26B, KIF2C, KIFC3, KIRREL1, KITLG, KLF12, KLF13, KLF5, KLF6, KLHL18, KLHL36, KLHL42, KMT2A, KMT2E, KMT5B, KNSTRN, KPNA1, KPNA5, KPTN, KRABD3, KRIT1, KRT5, KRT7, KTN1, KYAT3, KYNU, L3MBTL3, LACTB2, LAMA3, LAMA4, LAMB1, LAMB2, LAMB3, LAMC1, LANCL2, LARP6, LAS1L, LAT, LATS1, LCAT, LCOR, LDAH, LDB1, LEMD2, LENG8, LEPR, LGALS8, LGR4, LHFPL2, LHPP, LIF, LIG1, LIG3, LIG4, LIN7A, LITAF, LMBR1, LMBRD1, LMCD1, LMF1, LMNA, LMO3, LNX1, LONRF1, LOX, LOXL1, LOXL3, LPAR1, LPCAT1, LPCAT4, LRBA, LRFN3, LRIF1, LRIG3, LRP6, LRRC14, LRRC15, LRRC23, LRRC32, LRRC61, LRRC75B, LRRC8D, LRSAM1, LSM6, LTBP1, LTBP3, LUC7L, LUC7L3, LVRN, LYPLAL1, LYSMD2, LYST, LZIC, LZTR1, LZTS2, MACF1, MACROD1, MACROH2A1, MAF1, MAGED1, MAGED2, MAML1, MAN1A2, MAN1B1, MAN2A1, MAN2A2, MAP1S, MAP2, MAP2K3, MAP3K11, MAP3K12, MAP3K8, MAP4, MAP4K4, MAP7D1, MAP9, MAPK12, MAPK3, MAPK7, MAPK8IP3, MAPKAP1, MARCHF10, MARCHF3, MARCHF5, MARCHF6, MARCHF7, MARCHF8, MARF1, MASP1, MASTL, MAU2, MBD2, MBD3, MBD4, MBD5, MBNL1, MBNL2, MBOAT2, MBOAT7, MBP, MCC, MCL1, MCM10, MCM3, MCM7, MCMBP, MCTP1, MDC1, MECP2, MED1, MED12, MED16, MED23, MEF2D, MEGF8, MEIS2, MELTF, MEN1, MEPCE, METAP1, METAP1D, METRN, METTL13, METTL22, METTL25B, METTL26, METTL3, MFGE8, MFHAS1, MFSD6, MFSD8, MGA, MGAT4B, MGAT5, MGP, MGRN1, MIB1, MICAL1, MICALL2, MID1IP1, MIDN, MIEF1, MIER1, MIER3, MIGA2, MIIP, MINK1, MIPEP, MITF, MKI67, MKKS, MKLN1, MKNK2, MKRN2, MLH1, MLH3, MLKL, MLLT10, MLLT3, MMD, MME, MMP14, MMP17, MMP19, MMP2, MNMIP1, MNT, MOGS, MON1A, MON2, MORC2, MOSMO, MOSPD1, MOSPD2, MOV10, MPDZ, MPG, MPND, MRC2, MRM2, MRPL1, MRPL19, MRPL33, MRPL43, MRPS14, MRPS34, MRTFA, MSANTD4, MSH2, MSL1, MTA1, MTA2, MTA3, MTCH1, MTCH2, MTCL1, MTERF2, MTERF3, MTERF4, MTF2, MTG1, MTHFSD, MTM1, MTMR1, MTMR10, MTMR2, MTNAP1, MTR, MTSS2, MUC1, MX1, MX2, MXI1, MXRA8, MYEOV, MYL3, MYL5, MYNN, MYO1B, MYO1D, MYO1E, MYO5A, MYO9B, MYOF, MYOM2, MYPN, MYSM1, MZF1, N4BP1, N4BP2, N4BP2L1, N4BP2L2, NAA25, NAALADL1, NAB2, NAGA, NAGS, NAPB, NAPEPLD, NAT1, NAV1, NAV2, NBAS, NCALD, NCAPD3, NCAPG2, NCAPH, NCBP3, NCDN, NCEH1, NCKAP5L, NCOA1, NCOA3, NDC1, NDRG1, NDRG4, NDST1, NDST2, NDUFAF5, NDUFAF6, NECTIN3, NEDD1, NEDD4L, NEK1, NEK3, NEK4, NEK6, NEXN, NFASC, NFATC1, NFATC3, NFE2L2, NFIA, NFIC, NFKBIA, NFKBIZ, NFXL1, NFYA, NHERF1, NHERF2, NHLRC3, NIBAN2, NID1, NID2, NIF3L1, NIN, NINJ2, NINL, NIPAL3, NIPBL, NKTR, NLE1, NLRP1, NLRX1, NMRK1, NMT1, NOD1, NOL6, NPAS1, NPAT, NPDC1, NPM3, NPR2, NPR3, NR2F2, NRBP2, NRCAM, NRDC, NRF1, NRGN, NRP2, NRXN2, NSD1, NSD2, NSD3, NSL1, NSMAF, NSMF, NTAQ1, NTM, NTPCR, NUDT12, NUDT16L1, NUDT18, NUDT2, NUDT5, NUP214, NUP42, NUP54, NXF1, NXT2, OAS2, OBSL1, ODR4, OGG1, OGT, OPLAH, ORMDL1, OSBPL1A, OSBPL3, OSBPL5, OSBPL6, OXCT1, OXLD1, OXNAD1, OXSM, P4HA2, P4HB, PABIR2, PACS2, PAFAH1B3, PALB2, PALLD, PAM, PAM16, PAMR1, PAN3, PAPPA, PAPSS2, PAQR4, PARP10, PARVA, PAX9, PAXBP1, PAXIP1, PBK, PBRM1, PC, PCBP3, PCBP4, PCCA, PCDH7, PCED1A, PCGF5, PCID2, PCNX1, PCOLCE2, PCTP, PCYT2, PDE4A, PDE8A, PDGFA, PDGFC, PDGFD, PDIA6, PDK2, PDLIM7, PDP1, PDS5B, PDXP, PDZRN3, PEA15, PELI3, PELO, PENK, PER1, PEX1, PEX16, PEX19, PEX5, PFKFB3, PFKL, PGAP6, PGF, PHACTR2, PHB2, PHETA1, PHF11, PHF14, PHF19, PHF20L1, PHF21A, PHF3, PHF8, PHLDB1, PHLPP1, PHTF1, PHYKPL, PI4KB, PIDD1, PIERCE1, PIEZO1, PIGK, PIGO, PIGQ, PIGT, PIGV, PIGZ, PIH1D1, PIK3IP1, PIK3R1, PIP4K2B, PIP4P2, PISD, PITPNA, PITPNB, PITPNC1, PITPNM1, PITX2, PJA2, PKIG, PKMYT1, PLA2G2A, PLAA, PLAT, PLCD1, PLEC, PLEKHA1, PLEKHM2, PLK1, PLOD2, PLOD3, PLPBP, PLPP7, PLS3, PLSCR1, PLSCR4, PLTP, PLXNA2, PLXNB1, PLXNB2, PLXND1, PMEPA1, PMP22, PNKP, PNPLA2, PNPLA6, POC1B, POFUT2, POFUT3, POFUT4, POGK, POLG2, POLI, POLL, POLR1B, POLR1D, POLR1H, POLR2H, POLR3H, POMT1, PPFIA1, PPFIBP2, PPIG, PPIL2, PPM1G, PPP1CB, PPP1R12A, PPP1R14A, PPP1R16A, PPP1R18, PPP1R21, PPP1R35, PPP2R1B, PPP2R2C, PPP2R3C, PPP2R5D, PPP3CA, PPP3CB, PPP4R3A, PPP6R1, PPP6R2, PPRC1, PPT1, PPWD1, PQBP1, PRAG1, PRCC, PRDM1, PRDM8, PRELID3A, PRICKLE1, PRICKLE2, PRICKLE4, PRIM1, PRKACA, PRKACB, PRKAG2, PRKAR1B, PRKCH, PRKDC, PRKG1, PRKRA, PRMT2, PRMT3, PROSER2, PRPF39, PRPF40B, PRPS2, PRRC2A, PRRC2B, PRRT1, PRRT2, PRUNE2, PSD3, PSMA3, PSMA4, PSMB10, PSMC5, PSMD1, PSMD11, PSMD6, PSTK, PTGDS, PTGFR, PTGS1, PTH1R, PTK2, PTK2B, PTPA, PTPDC1, PTPN13, PTPN22, PTPRF, PTPRG, PTPRK, PTPRM, PTPRQ, PUM2, PWWP2A, PWWP2B, PXMP2, PXN, PYGO1, PYM1, PYROXD2, QKI, QRICH1, QSOX1, QTGAL, QTRT1, R3HDM1, RAB11FIP2, RAB11FIP3, RAB11FIP5, RAB23, RAB2A, RAB30, RAB34, RAB3GAP2, RAB8A, RABEP1, RABGAP1, RABGGTB, RAC3, RAD50, RAD51B, RAD54L, RALGAPB, RALGDS, RAMP1, RANBP3, RANBP3L, RAP1GDS1, RAP2A, RAP2C, RARA, RARRES1, RARRES2, RASA1, RASAL2, RASSF1, RASSF4, RB1, RB1CC1, RBBP6, RBBP8, RBCK1, RBFOX2, RBL2, RBM12B, RBM14, RBM17, RBM18, RBM22, RBM25, RBM26, RBM33, RBPMS, RC3H2, RCC1, RCE1, RCL1, RCN3, RCOR3, RECK, RECQL4, REEP4, REEP5, RELN, REPIN1, RER1, RERE, RESF1, REXO2, RFC4, RFC5, RFLNA, RFNG, RFX7, RGL1, RGL2, RGMB, RGS14, RGS3, RGS4, RHBDD1, RHBDD2, RILPL1, RIN2, RIOX2, RIPOR3, RIT1, RMC1, RMP64, RNASEH2B, RNASEH2C, RNASET2, RND3, RNF10, RNF103, RNF111, RNF123, RNF146, RNF19A, RNF217, RNF31, RNF34, RNF38, RNF41, RNH1, RNLS, RNMT, RNPEPL1, ROBO1, ROCK2, ROGDI, ROM1, RPLP2, RPRD1B, RPS6KA2, RPTOR, RSAD1, RSBN1, RSF1, RSPRY1, RTEL1, RTL5, RTN1, RTN2, RTN4, RTN4RL2, RTTN, RUNX1, RUNX1T1, RUNX2, RUSC1, RUSF1, RWDD3, RXRA, RXYLT1, S100A13, S100A2, S100A3, S100A4, S100A5, S100A8, SACS, SAMD9L, SAMTOR, SAP130, SAP18, SAP30L, SARAF, SART3, SAT1, SATB2, SAXO4, SBF1, SBNO2, SCAF8, SCAMP5, SCAP, SCARA5, SCARB1, SCG5, SCML1, SCYL1, SDC2, SDCBP2, SDF4, SEC16A, SEC61A2, SECISBP2L, SELENBP1, SELENOO, SEMA3A, SEMA3C, SEMA4B, SEMA7A, SENP3, SEPHS2, SEPTIN11, SEPTIN5, SEPTIN6, SEPTIN8, SEPTIN9, SERP1, SERPINB7, SERPINB8, SERTAD2, SERTAD3, SESN1, SETD1B, SETDB2, SETX, SEZ6L2, SF3A1, SGCD, SGMS2, SH2D4A, SH3BGR, SH3BGRL3, SH3BP1, SH3BP4, SH3D19, SH3GLB1, SH3KBP1, SH3PXD2A, SH3RF3, SHISA4, SHMT2, SHOX2, SIGIRR, SIK3, SIKE1, SIL1, SIM1, SIPA1L1, SIRT3, SIRT7, SIX5, SKIL, SLAIN2, SLC10A3, SLC12A9, SLC15A3, SLC15A4, SLC16A5, SLC17A9, SLC19A2, SLC1A5, SLC20A2, SLC22A17, SLC23A3, SLC24A1, SLC25A25, SLC25A28, SLC29A1, SLC2A4RG, SLC2A8, SLC35C1, SLC35D2, SLC35G1, SLC35H1, SLC38A10, SLC38A2, SLC38A4, SLC38A5, SLC39A10, SLC39A3, SLC39A7, SLC39A8, SLC3A2, SLC41A1, SLC43A1, SLC43A3, SLC44A1, SLC46A3, SLC49A3, SLC52A2, SLC6A15, SLC75A1, SLC7A6, SLC7A8, SLC8A1, SLC9A6, SLC9A8, SLC9A9, SLC9D1, SLCO3A1, SLF1, SLIT3, SMAD1, SMAD3, SMAP2, SMARCA1, SMARCA2, SMARCA4, SMARCC2, SMARCD3, SMC6, SMG7, SMIM13, SMIM29, SMIM43, SMIM8, SMNDC1, SMOC2, SMPD1, SMPDL3A, SMTN, SMYD3, SNAPC2, SNCG, SNED1, SNRNP70, SNRPB, SNU13, SNX13, SNX16, SNX24, SNX32, SNX8, SOCS7, SORBS2, SORBS3, SORT1, SOS1, SP110, SPAG5, SPAG7, SPATA13, SPATA2, SPATA20, SPDL1, SPECC1L, SPEF2, SPG11, SPG7, SPHK1, SPHK2, SPIDR, SPIN3, SPOCD1, SPOCK1, SPON2, SPRTN, SPSB1, SPSB2, SPTBN1, SQLE, SRA1, SRCAP, SREBF1, SREK1, SRPX, SRRM2, SRSF1, SRSF7, SSC5D, SSH1, SSH3, SSNA1, SSX2IP, ST3GAL3, ST3GAL4, ST6GALNAC6, ST7L, STAG2, STAMBP, STARD13, STARD5, STARD9, STAT1, STAT4, STC2, STEAP3, STIM1, STIM2, STING1, STK32C, STN1, STOML1, STRADA, STRIP1, STX3, STX6, STXBP1, STXBP2, STXBP6, SULF1, SUN2, SUPT5H, SUPT6H, SUSD1, SVEP1, SYBU, SYNGAP1, SYNGR1, SYS1, SYTL2, TAB2, TACC1, TACC3, TAF1C, TAF2, TAGLN, TANC1, TAX1BP1, TBC1D10A, TBC1D13, TBC1D14, TBC1D25, TBC1D8, TBCE, TBL1X, TBL3, TBX15, TBX18, TBX3, TCEA2, TCEAL1, TCERG1, TCF12, TCF19, TCF20, TCF21, TCF25, TCF3, TCF4, TCF7L2, TCP11L1, TDRD3, TDRD7, TEAD1, TECPR2, TEF, TENM2, TENM3, TENT2, TENT4A, TENT4B, TEPSIN, TESK1, TEX14, TEX264, TEX30, TFCP2, TFE3, TFG, TFIP11, TFPI2, TFPT, TFRC, TG, TGFBI, TGFBR1, TGFBR2, THAP4, THAP7, THBS3, THEMIS2, THOC1, THOC6, THRA, THRB, THUMPD2, THY1, TIAL1, TIAM2, TICRR, TIMELESS, TINF2, TIPARP, TJP2, TK1, TK2, TLCD3A, TLE5, TLE6, TLN1, TLN2, TLR4, TM6SF1, TM9SF3, TMBIM1, TMBIM6, TMCC1, TMCO4, TMCO6, TMED5, TMED7, TMEM100, TMEM123, TMEM132A, TMEM141, TMEM144, TMEM150A, TMEM164, TMEM175, TMEM176A, TMEM200B, TMEM201, TMEM214, TMEM234, TMEM243, TMEM245, TMEM248, TMEM255B, TMEM260, TMEM263, TMEM38B, TMEM39A, TMEM64, TMEM79, TMEM8B, TMTC1, TMUB1, TNC, TNFRSF14, TNFSF12, TNFSF4, TNIP1, TNPO2, TNPO3, TNRC6A, TOB1, TOLLIP, TOM1, TOP1MT, TOP2A, TOPORS, TP53BP1, TP53BP2, TP53I3, TP53INP2, TPBG, TPRA1, TPRG1, TRA2A, TRA2B, TRABD, TRABD2A, TRADD, TRAF1, TRAF3, TRAK1, TRAM1, TRANK1, TRAP1, TRAPPC1, TRAPPC10, TRAPPC11, TRAPPC12, TRAPPC6A, TRAPPC6B, TRAPPC8, TRAPPC9, TRERF1, TRIB2, TRIM33, TRIM35, TRIM39, TRIM41, TRIO, TRIP10, TRIQK, TRMT1, TRMT13, TRMT44, TRMU, TRO, TRPC1, TRPC4AP, TRPS1, TSC2, TSC22D1, TSC22D2, TSC22D3, TSC22D4, TSNARE1, TSPAN4, TSPYL2, TSTD1, TTC12, TTC13, TTC17, TTC28, TTC32, TTC33, TTC38, TTC7B, TTC8, TTLL11, TTLL5, TTYH3, TUBGCP6, TUT1, TUT7, TWIST1, TXLNA, TXNRD1, TYW3, UBA3, UBA7, UBALD1, UBAP2L, UBASH3B, UBE2G1, UBE2I, UBE2L6, UBE2Q1, UBE2Q2, UBFD1, UBL4A, UBL7, UBN1, UBQLN1, UBR4, UBTF, UBXN11, UBXN6, UCHL1, UCK2, UCKL1, UFSP2, UGP2, ULK2, ULK3, UNC119, UNKL, UPF1, UQCC5, URI1, USP13, USP20, USP24, USP28, USP36, USP38, USP40, USP47, USP53, UTRN, VAC14, VAMP1, VAMP4, VAPB, VARS2, VCAN, VCF1, VEGFB, VEPH1, VIT, VMA22, VPS13A, VPS13C, VPS13D, VPS33B, VPS8, VPS9D1, VRK2, VWA5A, VWCE, WAPL, WARS1, WASF1, WASF3, WDFY1, WDFY3, WDHD1, WDR1, WDR20, WDR24, WDR25, WDR36, WDR37, WDR4, WDR5, WDR53, WDR6, WDR81, WEE1, WIPF1, WIPI2, WLS, WNT5A, WRAP53, WRN, WRNIP1, WSB2, WWC2, WWC3, WWP2, XBP1, XPNPEP2, XPO1, XPO7, XRCC4, XXYLT1, YDJC, YIPF2, YJU2B, YLPM1, YPEL5, YTHDC2, YTHDF3, ZBTB1, ZBTB16, ZBTB17, ZBTB21, ZBTB34, ZBTB38, ZBTB45, ZBTB47, ZBTB7A, ZC2HC1A, ZC3H12C, ZC3H13, ZC3H18, ZC3H4, ZC3H7A, ZCCHC14, ZCCHC2, ZDHHC18, ZDHHC2, ZDHHC3, ZDHHC5, ZDHHC7, ZEB1, ZFAND1, ZFC3H1, ZFHX4, ZFP1, ZFP36L1, ZFP62, ZFPL1, ZFYVE19, ZG16B, ZHX1, ZHX3, ZIC4, ZMIZ2, ZMYM3, ZNF112, ZNF133, ZNF148, ZNF200, ZNF213, ZNF217, ZNF219, ZNF227, ZNF236, ZNF248, ZNF267, ZNF274, ZNF281, ZNF292, ZNF334, ZNF337, ZNF350, ZNF384, ZNF410, ZNF414, ZNF436, ZNF444, ZNF446, ZNF462, ZNF473, ZNF496, ZNF507, ZNF510, ZNF512, ZNF514, ZNF518B, ZNF577, ZNF579, ZNF580, ZNF618, ZNF623, ZNF638, ZNF644, ZNF646, ZNF653, ZNF75A, ZNF775, ZNF800, ZNF839, ZNF84, ZNF862, ZNRD2, ZNRF1, ZSCAN32, ZSWIM4, ZUP1, ZWINT, ZXDC, ZZZ3
Column: supp_gr.216721.116_Supplemental_Data_S2.xlsx-Fibroblasts_IR-TE-ANTXR1
Caption: Supplemental Material

Paper: PMC5668942 (part 4 of 9)
